Paper: PMC7080760
Gene lists read by software from the paper's tables and supplementary files (Rummagene). Names were converted to human gene symbols, whatever the organism studied; row order is not kept.

Column: 41419_2020_2386_MOESM8_ESM.docx-0-Target_gene
Caption: calculated as 2−ΔΔCt. The primer sequences used in this study are listed in Table **S3**  TABLE S3
Genes (26): AQP1 AR BCL2 BCL6 BGN CEBPD COL1A1 CXCL5 DCN EGFR FOS GAPDH IL1A IL1B IL6 IL6ST JUND MKX MMP2 MMP3 MMP9 MYC PIM1 SOCS3 TCEAL1 TNMD
